Paper: PMC8156611
Source: Rummagene, which extracts columns of genes from supplementary tables. Genes are given as human symbols even where the study used another organism, and not in the table's order.

Column: cancers-13-02389.nxml--Gene_Symbol
Caption: Genes with two or more mutation frequency were depicted in Figure 1A and **Table 2**  Mutations identified in 15 AMC aggressive pheochromocytomas and paragangliomasABCC2ACVR1BALOX12BATRXCDK12CDKN2ACLTCL1CUBNFLNBHRASIL7RKMT2CLRP1BNF1NF2NOTCH4PER1PKHD1PRKDCRETSDHBSETD2SMARCA4SYNE1TP53
Genes (25): ABCC2, ACVR1B, ALOX12B, ATRX, CDK12, CDKN2A, CLTCL1, CUBN, FLNB, HRAS, IL7R, KMT2C, LRP1B, NF1, NF2, NOTCH4, PER1, PKHD1, PRKDC, RET, SDHB, SETD2, SMARCA4, SYNE1, TP53
